Paper: PMC6971861
Gene lists read by software from the paper's tables and supplementary files (Rummagene). Names were converted to human gene symbols, whatever the organism studied; row order is not kept.

Column: 12885_2020_6522_MOESM1_ESM.xls-Results-Gene_Name
Caption: results, samples 2 and 3 were subjected to subsequent mass spectrometry verification (Additional file **1**)  Additional file 1. Results of Mass Spectrometry in the serum-free group
Genes (13): RPL6, CPN1, DDX24, MMP10, SERPINE1, LAMA5, GCN1, PIN1, MMP12, TFRC, F5, KAZN, YWHAG
